Paper: PMC12674265
Gene lists read by software from the paper's tables and supplementary files (Rummagene). Names were converted to human gene symbols, whatever the organism studied; row order is not kept.

Column: LABT_A_2487089_SM9463.xlsx-Sheet1-Table_S4_Venn_diagram_s_list_of_overlapping_genes
Genes (19): RABGAP1L, COG3, SUOX, TAGLN2, WSB2, ANGPTL4, APOA1, OSBPL11, PDE2A, WWC1, MLYCD, ABCA1, SLC25A30, CSNK2A2, CMBL, ELOVL2, ACAA1, CNOT7, LGALS4

Column: LABT_A_2487089_SM9463.xlsx-Sheet1-Unnamed_2
Genes (9): ACACA, BICDL1, SLA, MCUB, JCAD, SLC20A1, SLC6A11, SLC35A5, MBOAT2
